Paper: PMC11178535 (part 2 of 2)
Source: Rummagene, which extracts columns of genes from supplementary tables. Genes are given as human symbols even where the study used another organism, and not in the table's order.

Column: jci-134-175619-s090.xlsx-SF3B1-A3SS-geneSymbol
Genes (50): MUC1, TIRAP, MFSD8, PATZ1, DMXL2, EGFL7, SEC31B, SHFL, APTX, SH3BP2, TMCO6, TBCEL, FES, BBIP1, ATXN2L, CEP20, ST3GAL5, MECP2, SIK3, MTHFR, SKIC8, CYB5R5, IGHMBP2, LBHD1, CLCN6, CEP97, TRMU, NTRK1, ICE2, SLC38A6, KIAA1328, SLC2A11, ATRX, JMJD7-PLA2G4B, MAMDC4, SLC35A5, UBE2F, BTNL9, ABCA13, TMEM132A, C2CD2L, SHKBP1, EPN2, TCF4, ZNF410, DNAAF3, NUDT17, ANKS6, PPIP5K1, MYO19

Column: jci-134-175619-s090.xlsx-SF3B1-A5SS-geneSymbol
Genes (50): IFI6, C2orf92, C1orf162, LMBRD1, ZMYM5, DSN1, MIER1, HEATR6, ROBO3, TMEM254, IWS1, INPP5B, CYP2D7, ATG4C, PCSK4, PAEP, PIGV, VEZT, HTT, TRRAP, STAT2, MCCC2, CLCC1, ERCC3, PAX6, HSD11B1L, COPS5, PSEN2, DET1, SPIN3, TMBIM6, HP1BP3, WTAP, SLC25A19, INTS8, METTL4, CHD1L, BUD23, FTCD, FIGNL1, KAT6B, GOLGB1, NECAP1, CCDC57, DPH1, PTOV1, IDH3G, DNAAF3, HOOK2, STING1

Column: jci-134-175619-s090.xlsx-SF3B1-MXE-geneSymbol
Genes (33): NMNAT1, COLEC11, ENTPD6, XPNPEP3, PLIN5, HMGN1, DAB2, ANXA2, FNIP1, DENND5B, ACER3, TBCEL, UBXN11, MTERF4, SPTLC1, RBPJ, SAMD11, BACH2, GSDMB, PABPN1L, SEPTIN2, ZNF521, SLAMF7, CTSB, ACO2, SUCLA2, ADNP, CALN1, UNKL, NR2C2, LRRFIP1, ZNF573, MFSD8

Column: jci-134-175619-s090.xlsx-SF3B1-RI-geneSymbol
Genes (67): TFG, STAT3, RABGGTA, LIN37, RHPN1, CIRBP, SLC3A2, CTSZ, ETV1, REC8, TNS2, NBPF26, AP1G2, RAD52, PCYT1A, CCDC17, RBM8A, RPLP0, HNRNPA3, MTO1, SHFL, ZNF653, RPAIN, P2RX6, CYB5R5, LLGL1, ZC3H14, MTMR2, ADGRE2, STAB1, DENND5A, HARS2, SPSB3, MANSC1, RPS6KB2, CCDC78, SCART1, PTPRN, KAT6B, LARGE2, CDK20, MED13L, ATAT1, FES, TSNAXIP1, TTC14, MAPK15, MICALL2, PLEKHN1, PINK1, GMPPA, ANO9, SKP2, CDK16, VPS53, L3MBTL1, SUN1, CRACR2B, P2RX1, TIMCC, ZNF662, SEC31B, PAX6, IZUMO4, PTGR2, BCKDK, ASTN2

Column: jci-134-175619-s090.xlsx-SF3B1-SE-geneSymbol
Genes (428): INF2, MROH6, TMBIM4, ZNF254, DMAC2L, KLHL24, KLRF1, TMBIM6, GATM, NCOA1, HSD11B1L, CKAP5, UBXN11, VEZT, ZNG1A, CIB1, CTTN, RWDD3, ZNF283, ZMIZ2, SERPINB6, NQO2, NIPA2, PRSS21, RTN2, OBSCN, UTP25, WDR59, ALS2, CRYZ, PGAP2, RBM4, HACD1, ZNF559-ZNF177, ANK3, MGRN1, GNE, SLC25A39, RTRAF, MACC1, TMEM134, RAD52, WDR55, THUMPD2, RAB3A, ATG13, UPF3A, BECN1, MAK, IQSEC2, ZNF345, LST1, MCM8, ARL1, EEF1D, ZNF26, AMMECR1L, MATCAP1, PTCH1, GNMT, RHOH, KDM2A, RHEB, POLG, POU6F1, ZNF711, YIPF6, CDK4, SLAMF7, LRRFIP1, LRGUK, COL6A3, NDUFAF6, TIPIN, ADNP, RMP64, CELF1, PLAGL1, POMT2, HPS5, BTBD9, RNF216, ANKRD10, IL17RC, CPAP, DKC1, HYCC1, BCL2L13, SLC9A5, ZNF347, ZNF568, PTPA, ZNF250, DYNLL1, CDC25C, DEPDC4, TVP23B, RNF121, TRIQK, RCSD1, ZNF875, POFUT2, FAM114A2, CLCN2, STAG2, NAB1, FLAD1, SLC35A5, SUOX, RACGAP1, MAMDC4, PAX6, STAT2, MFGE8, ZNF322, ZNF331, MIS12, NT5C2, GTF3C3, SARS2, TRAPPC13, USP16, ARFGAP1, RASIP1, ZNF320, PIGQ, ACER3, NUDT7, LNPK, MECR, ZYG11A, DHRS11, SS18, BEND7, LRP6, ZNF426, CCDC88B, HMGN1, ARL13B, PIGT, SNUPN, YY1AP1, TMEM14C, PIGO, DNAJC22, NSMCE4A, WDR64, SIRT5, C11orf65, CORO1B, PPFIA1, COMMD4, GPHRA, PSMB7, GABBR1, FAM110A, ZNF44, CPNE7, DDR1, RNF17, NSD2, SETD2, NCOA7, TRA2B, MEIOB, RPS6KA3, USP37, ZMYM5, FKBP10, ZNF772, DZIP1L, RNF32, CD22, PLA2G6, ADAM22, ZNF75D, METTL16, TANK, IDUA, ANKRD11, ZNF420, LRR1, SLC35G1, PNPLA6, IDNK, RPLP0, ST6GAL1, GIGYF2, ZC3H11A, ENOSF1, IL15, RINT1, ZNF334, ANKDD1A, SPOP, PDE8A, CLN6, MRPS35, IL12RB2, CLDND1, SLC27A1, HACD3, TMEM260, TSEN15, ENTPD6, TBC1D2, LRTOMT, PTPN12, USP21, NBPF9, PROCA1, TUFT1, CFDP1, RGS5, RMDN1, DRC12, TBL1XR1, YWHAH, PARPBP, TAF1D, ARFIP1, ST7, CCP110, CSRNP2, ATP7A, NEXN, DRAM1, TMEM91, SEPTIN2, ZSCAN12, PFKP, LCMT1, JMJD7-PLA2G4B, ARL4A, SPECC1, RPS6KB2, PIERCE1, PUF60, MLLT10, RHD, OGFOD3, TMCC1, SMYD3, GRIPAP1, ZMYM1, CAPN12, GLB1L, EOLA2, BACH2, CARD8, SMUG1, GRB10, ATG9A, KRABD3, TAF15, TVP23C-CDRT4, UBE2W, ZNF266, FAM86B2, NT5DC4, MRPL9, TMC6, KDM1A, LMNTD2, GRHPR, SS18L1, MTERF4, ZNF573, MPZL1, NSRP1, SIN3A, FTH1, MATR3, DCUN1D2, ERICH1, PRUNE1, GSTCD, METTL25B, PAFAH2, POLL, EGFL7, STRA6, XPNPEP3, STARD3NL, CDK19, ATP9B, HAGH, TMEM14B, CEP20, PRRG1, TSPOAP1, SLC13A3, COL25A1, CARD19, DENND1B, TSPAN5, C2orf92, RYR1, TFPI, NUP214, BICRA, MGME1, GPR161, PSME3IP1, ZFX, RAB28, ATP6V1H, ZBTB25, INTS11, BRD8, MTRR, LRRC69, ALG13, ITPR1, PPID, MXI1, TNRC6A, CEP85L, RAB9A, SH3BP5L, LCOR, GPR137, MFSD8, RBPJ, ZNF213, CPEB1, ADARB1, CLNS1A, ZNF300, ZSWIM5, SLC9B1, FBXL4, SLC25A19, SHOX2, EPB41L1, MATN1, PDPK1, ELF2, PPP1R3E, ANKRD26, WDR4, ZNF584, TMEM218, BANP, DPP8, DRC8, ZNF43, RABEPK, MCRIP2, DNASE1, KAT2B, N4BP1, CES2, PPOX, CERS2, SLC35F6, PRDM2, PCED1A, INO80E, ITSN1, DDX19B, IMMP1L, SPEG, HDAC11, PPP6R2, C1D, VWA1, TNFSF13B, MAPK14, ZDHHC24, BTNL9, C22orf39, DECR2, PRSS36, GTF2IRD2B, ZNF148, GSTO2, RNF114, MED15, MIOS, SIRT3, AFMID, PCNX4, METTL26, HPCAL1, LMO2, DTYMK, NDUFS4, FMNL3, MSH5, ZNF528, IRF3, WDSUB1, LYRM1, MBOAT2, FAM86B1, SLCO2B1, G3BP2, CLTA, HDHD5, CTSB, PLPP1, MRPL55, EHBP1L1, DCT, ACTR6, APOLD1, CA1, NAPB, IGF2BP3, CCDC91, XRRA1, YAF2, AHRR, DMXL1, POGZ, CYLD, DNHD1, SCARB1, GLYCTK, NSMCE1, GSDMB, FAHD2A, SLC27A5, RBM42, HMGN2, ZNF124, CCDC15

Column: jci-134-175619-s090.xlsx-SRSF2-A3SS-geneSymbol
Genes (51): TNIP1, SETD4, AHDC1, SZT2, P4HA2, MSH5, DNAAF3, GIGYF2, AKAP8L, CUEDC1, RAD52, CORO6, RBM23, ZNF180, ITFG2, RIN1, C1RL, CEP131, PLAGL1, C1orf162, PATZ1, MRPL9, CCDC181, CTSF, HTD2, UBAP2L, APEX1, PHF8, GALT, QARS1, ZNF345, ATG16L2, ARHGAP25, ANKHD1-EIF4EBP3, DNASE1, RACGAP1, NPHP4, PBRM1, SHFL, CNTROB, NAB1, IFITM1, DGKA, BEND7, TBCE, PAM, KIF20B, CNKSR1, ZNF557, TMEM263, HDAC8

Column: jci-134-175619-s090.xlsx-SRSF2-A5SS-geneSymbol
Genes (48): CYP2D7, HDLBP, TMEM9, IWS1, STARD5, RWDD2B, TSLIG1, PDE4DIP, ZHX3, DBNL, CAB39, DNAAF3, C18orf54, TMEM161B, CHRNA10, DNMT1, AKTIP, POLI, SLC38A9, MLXIPL, ALPK1, ZMYM5, ZNF34, DGKA, ZSCAN26, FKRP, ABCD4, NBPF26, NADSYN1, SPIN3, NNT, POMT1, GMPPB, ASH1L, ACSM1, IDH3G, TEAD4, RSRP1, NUP35, TEX9, CENPK, PARP14, ZNF180, DPH1, SCART1, ALG5, YJU2B, HARS2

Column: jci-134-175619-s090.xlsx-SRSF2-MXE-geneSymbol
Genes (30): PCSK4, CDKL3, SPINT1, TMC7, ADSL, MED17, HFE, ALG8, NFYC, MRNIP, BCAS3, IMMP1L, PABPN1L, NEO1, PRKN, SLMAP, GLS, FTCD, TOP6BL, PLEKHA4, RHOT1, CR1L, CCDC136, ZGRF1, BBOF1, IGHMBP2, SMOC2, HPSE, CFAP119, MARK3

Column: jci-134-175619-s090.xlsx-SRSF2-RI-geneSymbol
Genes (58): PNPO, EFHC1, NNT, DENND4B, SPEG, CLN3, TTC14, RAD52, HAX1, RPS6KB2, SELENOP, NUP62, IFT140, CAMKV, GAS2L1, SCART1, STRIP1, MUTYH, SLC9A6, FCSK, FES, SHFL, GALT, MCF2L2, AEBP1, TOPBP1, MST1, RINL, SF3B1, SEMA3B, CLIC3, DGKA, NPEPL1, TPP1, HNRNPA3, MTMR2, RASGRP4, ALG5, SPSB3, DDX5, MAP4K2, ATOSB, TSPAN31, ADSL, DNASE1, HDLBP, RBCK1, SKP2, GRB7, KAT8, CAPN10, KDM6A, DNAJC11, CENPT, IFT80, HTRA2, MYO1F, MLXIPL

Column: jci-134-175619-s090.xlsx-SRSF2-SE-geneSymbol
Genes (321): BRD9, TCF4, MNMIP1, RHBDF2, POLG, MAPK6, SH3PXD2A, MOB4, IDUA, TRIP6, EFEMP1, LRRC14, GAS6, CD53, TANK, GABBR1, GRB10, RHOH, RHBDD3, FSD1L, NKIRAS2, IFI27L1, CAPN15, SECISBP2, AHDC1, ARPP19, XRN2, PRRG1, ARL4A, DGLUCY, ZFAND1, PGF, FANCA, CYBC1, LARP1B, NDUFAF6, FDPS, GALNT6, ZNF195, PDCD5, DNAJC6, SPG11, GYPB, DAG1, RWDD3, LTBP1, UXS1, MDK, CSF2RB, HSD11B1L, RPS6KB2, NPHP3, D2HGDH, ACTMAP, TARS3, WDR31, PCSK4, FIG4, RRP1, PEX7, CCM2, LTK, TBXAS1, TDP1, RBM23, EPN2, SIMC1, KCTD20, HSF4, ZMYM2, LHX6, GTF2H2, SORBS1, YAF2, MPV17, CNTNAP3B, CTSH, ATP6V1D, GTPBP10, RC3H2, THAP6, KBTBD3, CR1L, DCBLD1, FER, STARD5, MPDZ, SLCO1A2, CARD8, TSPAN32, EGF, PUM2, IRF1, DCP1A, TCF20, CDK20, SLC27A1, WDR53, ADSL, TMEM44, C1orf174, DERL2, GMPPB, COMMD9, PWP1, SNX21, RHBDD1, ZNF133, PLEKHA4, TRIM16, DISP1, CCDC107, RASGRP2, SPATA20, CLDND1, YPEL5, ASIC4, RACGAP1, WWP2, NAXD, TTC3, ARMC6, ZFPM1, GRAMD1A, TBL1XR1, TAF1D, TMEM263, CCDC90B, SLC66A2, NDC1, NOD1, NADSYN1, TSLIG1, DECR1, RHBDL1, GPSM2, WIPF1, BTNL9, GALNT11, ERC1, GBA1, CERS4, ITPR2, CCDC125, IMMP1L, PTPN12, AKAP8, LMNTD2, SMC4, PSME3IP1, CD59, IGHMBP2, RHD, TFPI, PARPBP, CSMD1, ZNF708, HGS, PLS1, MVB12A, FOXM1, ARIH2, ADARB1, ZNF320, MAPT, ENTPD6, AGFG2, CCDC91, MTERF4, CYBB, DGKA, PPRC1, ATP11B, ZNF626, CHRD, SPATS2, CCDC136, DCTD, CRB2, HBS1L, LRRFIP2, VAV1, DEPDC1, PCCB, NUP54, AMMECR1L, ACSM1, PCSK6, HEXIM2, SPIN1, ZCCHC8, GANC, USE1, ACO2, TRPS1, NT5DC4, MIGA1, FUT8, PLOD2, ZNF592, POMT2, ZMYM5, IQSEC2, ZNF613, ARMCX5, CAPN10, RIBC1, CENPS-CORT, PPOX, AUP1, ZNF620, CSGALNACT2, AURKB, TYSND1, STAG1, ATG13, CRACR2A, RARA, CLEC2D, SLC6A9, TMCC1, SMURF1, NEDD1, RBM25, INPP5K, IQUB, S100A13, CFAP119, CMC1, IFT56, ACYP1, ZFAND4, INO80E, UTP6, UVSSA, BIVM, MEF2C, TEPSIN, CEBPZOS, RUFY2, OLA1, ANKMY1, NAA80, COP1, MISO1, EGLN2, ZNF521, TBC1D7, SRPK2, SETX, POLQ, SPG21, MOK, FLOT1, NUP62, ATAD3A, BRCA2, HFM1, BCL2L13, UBE3A, DDX46, IL16, DOCK8, CLHC1, CCT7, NR2C2, TMEM218, HPS4, SPTAN1, ZMYM6, FGGY, SHF, ZNF75D, EMID1, NUP214, TJP1, ZNF724, TMEM116, OGDHL, ENC1, ABCC4, HESX1, CTDSPL2, FASTKD1, PIGA, NAA20, ESS2, MAPKAP1, CD320, CETN3, REDIC1, TMBIM6, RHOT1, SENP3, SEPTIN9, ASB3, PGAP2, CARHSP1, DENND6B, ANAPC5, DHRS9, KLC1, SCART1, RAP1B, RABEPK, ITGB1, CUL9, ZFAND6, ZNF18, SCAF8, EIF3H, SLC38A9, MATR3, EARS2, ELK3, RAD17, DNMT1, SLC33A1, LCORL, CEP57L1, TBC1D5

Column: jci-134-175619-s092.xlsx-Sheet1-Proteins
Genes (163): MTHFD1L, CS, MRPL3, GSR, ACAA1, FECH, TXNRD2, ACLY, TIMM13, DAP3, FASTKD5, SLC25A10, MT-ATP6, UQCRFS1, OXCT1, MRPL39, MIMS2, SLC25A1, SND1, LONP1, GRSF1, MRPL17, HIBCH, AHCYL1, PEX11B, HARS2, BAX, IDI1, UQCRC2, MRPL13, FASTKD2, PUS1, THG1L, PC, MT-CO2, MRPL21, SAMM50, PCK2, CASP3, PPA2, ACADM, GRPEL1, TOMM70, PARK7, LETM1, MRPL23, SLC25A12, GSTK1, NAXE, NDUFV2, ECI2, NFS1, NDUFA6, MTFR1L, SDHB, PPOX, TRNT1, MICU2, ETHE1, TMEM126A, MRPL22, FASN, MRPL4, FDXR, MRPL9, NDUFV1, SDHA, SLC25A21, SLC25A4, PDHB, FLAD1, DTYMK, YARS2, ATP5F1D, DECR1, NIT2, MRPL45, HINT1, ACO2, ATP5PB, ARMC10, MRPL11, MCL1, ALDH2, AK2, MRPL44, ATP5IF1, LIG3, AIFM1, STOM, C1QBP, BCL2L13, COASY, PRDX2, MPV17L2, PTPMT1, PNPO, MGST1, SSBP1, MRPL1, COMTD1, ACAT1, FDPS, ALDH18A1, MRPL47, TRMT10C, LARS2, OXA1L, SPR, QDPR, ATP5PO, RHOT2, SUCLA2, ATP5F1A, ABCB8, MRPL37, MIPEP, MRPL41, ABCB10, ME2, TXNRD1, HTRA2, MRPL49, PLD6, MTERF3, NDUFS5, IDE, SOD1, BID, NRDC, DNA2, TIMM8B, TIMMDC1, COX7C, GRHPR, ALDH5A1, SIRT3, CRYZ, CHCHD3, CAT, LAP3, NDUFS1, CHCHD4, MRPL28, QRSL1, ACOT7, SNAP29, OXSM, HADH, ATP5F1B, PAICS, IDH3G, OCIAD1, REXO2, TIMM8A, NDUFB11, NME3, YRDC, IDH2, KARS1, CHCHD5, SLC25A40, ATP5PD

Column: jci-134-175619-s093.xlsx-Fig_3d-geneSymbol
Genes (24): PRRG1, PGAP2, SPSB3, ARL4A, DNAAF3, PSME3IP1, PINK1, MTMR2, YAF2, TFPI, MRPL9, IMMP1L, SPEG, SHFL, AMMECR1L, ATG13, TTC14, RHOH, POMT2, ZNF320, HSD11B1L, ACO2, PPOX, TMCC1

Column: jci-134-175619-s093.xlsx-Fig_5a-Unnamed_1
Genes (6): OPTN, TOMM7, NBR1, TAX1BP1, ULK1, CALCOCO2

Column: jci-134-175619-s093.xlsx-Fig_6d-Unnamed_1
Genes (25): MRPL44, MRPL11, MRPL23, GRSF1, NDUFA6, NDUFV2, MRPL17, MRPL49, MRPL28, MRPL1, NDUFB11, MRPL37, MRPL21, MRPL22, MRPL45, MRPL39, NDUFS5, MRPL47, MRPL4, NDUFS1, MRPL13, MRPL3, MRPL41, MRPL9, NDUFV1

Column: jci-134-175619-s093.xlsx-S_Fig_3d-gene_name
Genes (8): BCL2, BIK, BAK1, BCL2L1, MCL1, BAX, BCL2L11, BCL2L2

Column: jci-134-175619-s093.xlsx-S_Fig_6a-geneSymbol
Genes (1213): PRIMPOL, RBM39, GRAP2, RSRC1, AKT2, GPX4, THOC1, ACOX3, TPM1, APTX, MYCBP2, IRF7, DENND5A, RPL3, CARD8, RHCE, RPRD1A, ELMOD3, ATG12, TBC1D12, MPDU1, DECR1, HDHD5, ZGPAT, RIBC1, FANCA, GMPPA, CIAPIN1, MST1R, GMPR2, ZNF19, UCKL1, KLHL32, EPS8L2, STYXL1, REX1BD, DUS1L, DST, ARHGAP17, C1D, SPAG7, SPATA20, PDSS2, DDB1, TFDP1, ZXDC, CHD3, PCMTD2, TET3, SLC38A9, BMAL2, RPS24, SEC13, ETFRF1, CDK10, DNASE1, KIF23, TWNK, REEP2, ZNF74, PREX1, ORC5, TPP2, RPL23, PRPSAP2, STRN4, LAS1L, PPOX, FTH1, EIF3H, P2RX5, LZTS3, KCNE3, UBE2D2, MBOAT2, PMS2, ALG5, ANKRD10, GALT, OPN3, GTF2I, SIMC1, DCUN1D2, SLC30A6, MTIF3, HDAC10, IGF2BP3, NUP54, NDUFB5, RRP8, STK36, HSD11B1L, ZNF44, MFSD12, BCL2L1, GCNT2, GK5, ARHGAP33, HYCC2, PIKFYVE, NDUFA3, CDK5RAP1, RAB29, STXBP5, ELOC, SMARCE1, MUC1, GIPR, ST7L, SENP3, ZNF519, YAF2, CLEC2D, SLC25A36, ZC3H11A, MFSD2B, ANKHD1, LCA5L, NDUFS8, UTP4, GOLGA4, RPS15A, PYROXD2, SLCO4A1, TMEM191C, DNAJC24, CDK20, ZNF653, PPIE, RNF170, OGG1, BAZ2B, SLC27A6, ANK1, NUP62, BRCC3, ZFX, TEAD4, RFFL, CENPE, ZMYM6, SEPTIN6, POLR2J3, GTF3C2, POLB, LYPLAL1, SHMT1, RPS6KL1, ABCC5, TEX15, MS4A4A, RASGEF1B, FANK1, TM2D1, TMEM44, PABIR3, CPLANE2, TRMT11, FBXW5, RNF182, NCOR2, FKBP10, LILRA2, PIGX, NMNAT1, TMBIM6, FES, ZNF573, ATXN2L, PAQR6, GCC2, P2RX6, TSEN15, MXD3, GTF3C1, AP1G2, TROAP, ASPSCR1, ASAH2B, ZC3H7A, CEP83, PGAP2, KATNA1, ZFYVE16, FAM193B, ADAM22, ZNF655, MAEA, HACL1, AGPS, TBCEL, PRR5, PICALM, DNAH14, ABO, ENDOV, ERVK3-1, PHF20, NSD2, SS18L1, HUWE1, AP1G1, AAAS, NQO2, PRKAR1A, HAGHL, PI4KA, SCRN2, ZFAND5, KRIT1, CAMK2G, FASTK, ZNF30, ZNF395, MTFR1L, ERMAP, ANKMY1, TUT4, AFG1L, CPSF7, PLD3, MAX, RAB5IF, PTPN4, PPM1A, TBL1X, SERBP1, MAP3K7, MTSS2, PPIH, ATP6AP1, CHKB, DDX5, HNRNPA1, CCDC125, DLG4, EML3, FAM86B1, ANO9, RBBP7, DDIAS, CWF19L1, ZNF518A, NAA16, CDKL3, MLF1, IDH3A, MS4A6A, HARS1, ICA1L, SEPTIN2, CPNE1, PIGT, BOK, ZFYVE19, DEPDC4, NPHP4, UPF3A, ZNF714, ADGRV1, UBA2, RCCD1, BLCAP, LEPROT, TRMT2B, CDC42BPA, DNA2, PFDN5, STOML1, NASP, DRC4, RNF123, NKIRAS1, SFMBT1, EBNA1BP2, NRIP3, DONSON, UBE2V1, FRYL, NONO, ANXA2, ZNF142, G3BP2, SNAPC5, TFDP2, PAPOLA, COLEC11, PHB2, IDNK, DAZAP1, ZZZ3, DEDD, DRC8, SS18, DLG1, TM7SF2, ELP1, SCAND3, RTTN, MTHFD1L, CRLS1, NAPB, ANAPC16, ILK, PHYKPL, NEURL4, DCAF16, HNRNPA2B1, CENATAC, HP1BP3, OXA1L, ENTPD6, ASXL1, GPR108, TRIM16, HDHD2, AHI1, POLR2E, IRAK1, AMHR2, ATAD1, GCLC, TANGO2, PROSER3, SPG7, TMEM91, FGF13, ZNF638, DPCD, ULK3, CCDC17, IKZF1, TARBP1, PLAU, KIAA0586, PLAGL1, TSLIG1, CCDC169, LINS1, MKI67, ARFGAP2, MACC1, NBPF3, SLC9D1, ANO6, IRF1, AMIGO2, RRAS2, ADAMTS14, ZNF213, NBPF9, TPD52L1, GSDMB, MECR, PALB2, AKAP8L, SPINT1, APPL2, GUSB, CANT1, FAM47E, DELE1, HMG20B, PTPRA, PDZD11, ST8SIA6, RAD51AP1, PASK, MOK, CDC45, PILRB, STAP2, RBX1, ZNF557, ANKRD11, ZFP90, SH3BP5L, ZNF678, SCLT1, FAM3A, MAP4K2, DHX35, CDCA3, IL17RC, TNRC6A, QRICH2, LARP7, CKLF-CMTM1, ARL16, ZNF839, PEX7, AP2M1, ARVCF, LPCAT4, CLCC1, OSBPL7, SAMD4A, B3GALNT2, RLIG1, AFMID, CREM, SLC29A4, SLC35F6, NELFE, BRD9, SLC12A7, LSM14B, ARHGAP25, CELF1, SLC24A1, SLC33A2, THBS3, HAX1, PPP1R35, CAPRIN2, ALDOA, FAAP20, ZNF410, BAG6, QTRT1, ARHGEF6, TMCC1, SLAMF6, NDUFB1, TUBAL3, CTDSPL2, NCOA7, CCNB1IP1, ELMO3, CAMKV, TUSC3, D2HGDH, MROH8, TMEM62, MISO1, BNIP2, STAU2, EXOC7, CYP2D7, UBE3A, PALM, CD22, TMEM126A, USP37, RIDA, PHF20L1, DVL2, TTC8, IDE, EMSY, UPP1, RHOH, IMMT, NAE1, BTBD9, GZF1, USP54, RDH11, DNAJC13, FLYWCH1, ZNF10, SEC22C, CLCN2, RPAIN, SLC23A2, TAMALIN, COQ9, TMEM39A, VEZT, ALG8, BTAF1, PPP4C, ABCA7, PKD1, SREK1IP1, HEXD, ZNF346, NTRK1, DPH7, TIRAP, RNF31, TULP4, TASOR2, RTN3, NABP1, SLC66A2, ZNG1A, MTRF1, ASIC4, DNAJB14, NMRAL1, ABHD2, KATNIP, STARD5, ACYP1, MATR3, PIGQ, NUCB2, ZNF692, PRR16, B4GALT7, LGALS8, EFNA4, DDX52, LTK, TBL1XR1, TBC1D32, ZNF85, AP1B1, RSRC2, SMARCA4, MTG2, HDAC7, LEPROTL1, SLC35D4, HFM1, ACTN4, NPEPPS, TRAIP, BBIP1, CAPN7, MEIOB, NPAS1, ZNF559-ZNF177, AP5Z1, NPM2, TRIM37, ACIN1, PSME3IP1, LNX1, ATXN2, PLSCR1, CLK4, NKIRAS2, TPTE, MYRF, IRF3, LRP8, EEF1D, EARS2, WASHC2C, CYTH2, SIRT5, ZSCAN32, RBM47, RPL13A, ACSL4, CCDC43, PAXX, MPZL1, NFATC1, TLE2, MORF4L2, DENND6B, HIBCH, TMEM161B, R3HDM1, ASIC3, FAM219B, PRH1, PIGC, DRC12, WDPCP, FRMD8, TMEM175, ZNF43, IQGAP3, MINK1, ZNF561, CCDC163, ZNF236, FCHO1, ARHGEF40, MIPOL1, SLC52A3, TMEM214, PSRC1, LYRM7, TRRAP, RCC1, GOLIM4, TMEM53, SMARCD3, FAM184A, PHF11, LRRFIP2, ZNF101, CHEK2, PPM1F, GABRA2, KLRF1, FNDC3B, WDR4, FKBP7, SEPTIN7, KCTD20, SLC25A39, CPNE7, GRN, ZNF706, LCOR, ITPRID2, ST3GAL3, CEP20, PNPLA8, SRCAP, POGZ, CEP162, RABGGTA, HMGXB4, P2RX1, DMXL2, NPFFR2, ASIC1, RTEL1, NIN, MTRR, ACSF3, VWDE, PLK3, ATP7A, ZNF317, CLU, ZSCAN12, ALG11, TCEAL9, KIAA0040, CCDC82, TAF1C, FUZ, FANCD2, MROH6, ICAM5, LYRM1, CD163L1, KEAP1, NRM, ZNF208, MPRIP, PAX6, HMBS, MAP3K14, SFXN5, AKAP8, BPTF, CACNB3, LBHD1, GSE1, TPP1, TMEM14B, PGM3, AGO3, DBF4B, SLC9A5, PSTK, SMURF1, GBF1, CLN6, BBS5, LIAS, POMT2, MORF4L1, MICAL2, TARDBP, LEF1, USP33, CEP97, KIAA1328, DNAJC5, TMEM161A, ZBTB25, ERAP2, DROSHA, HOXB3, CLSTN1, MOCOS, POLD2, PLEKHN1, MED31, VCPKMT, POLG, MZF1, SAXO4, B3GALNT1, AGPAT4, C14orf93, CXXC1, ENKD1, GOLT1B, SNAP23, SIPA1L1, NT5M, C11orf65, TUBB6, WDR90, SNX11, TCEA2, STARD3NL, SEPTIN1, NAGLU, CLOCK, ACADVL, RPS9, PUS7, MYL6, IFTAP, ALAS2, ZDHHC17, SPEG, REXO2, CAPN12, FUBP1, CENPT, TAF11, ATRX, SREBF1, PXN, RASGRP1, DRAP1, TRIQK, MACF1, RAD1, UBXN2A, DUSP22, PIGO, DNHD1, WDR24, ATG16L1, SKIC2, TRIT1, SZT2, GLB1, TRAPPC2, COMMD4, REV1, DMTF1, ROR2, EDEM2, MED13L, HTT, EXOSC8, DAG1, BORCS8, ABHD17A, ACADM, GTPBP1, MEF2A, FBXL6, ZNF606, NDUFS7, TRMT10B, FANCM, ERBIN, RBCK1, TXNL1, FKRP, TARS1, SDR39U1, IKZF4, SUCLA2, CIRBP, GRB10, RTF2, PLEKHM2, NDUFS4, IDH3G, SLC13A3, NAB1, SF3B1, UROD, RNF121, TCIRG1, C21orf58, WRAP53, FAM120B, ZNF595, SERPINB6, ZSCAN31, HLTF, NPIPB5, BTNL9, DCAF6, IQCH, ARPC1B, SUPT20H, HAUS7, CDK5RAP3, UAP1L1, GON4L, ERGIC1, CCDC90B, MTHFD1, CHD8, POMT1, GPR137, ARL6, ZBTB7B, DNAJC10, PHACTR4, FAM114A2, STAT5A, OPA1, PARPBP, SLC46A1, GOSR2, ARHGEF25, WDR27, WDR31, RWDD3, DGCR8, HLA-DMA, CARD9, PPP6R3, ARRB2, AP3D1, DPH1, CCDC33, ANK3, FAAH, OBSCN, CTNND1, C9orf72, COL14A1, USP16, CPEB1, KIF13A, RXRB, ELOF1, CD70, ARIH1, CCDC91, AACS, PBXIP1, POLR1B, MEIS2, ZNF266, NDUFB2, CARMIL2, EXOC2, RIPOR3, GABRE, QARS1, ZNF197, THAP6, PPP2R5C, CRACR2B, DYNLL1, AMMECR1L, MED6, ST7, HSF4, CTSB, NICN1, TSNARE1, KDM6A, ZNF429, SLC25A35, FOXRED1, ANKRD36C, NEIL2, SPTLC1, ACOT11, FAN1, EP400, DNM2, ATG13, PDGFA, XRRA1, SLC37A4, MAPK15, CATSPER2, THAP5, SIL1, KPNA1, ELL2, GTF2A2, METTL5, CUL9, CERS4, YTHDF2, TSN, SUGP2, AGER, FGGY, THRAP3, ST6GALNAC1, CFH, SUN1, NBN, ERGIC3, LRATD1, MPV17, NDEL1, ARB2A, PLXNB1, SSBP4, RPS25, TMEM156, ABI1, CARHSP1, HCFC1R1, CCDC66, CENPK, CLINT1, ZNF250, LST1, HPCAL1, ZNF664, IFT80, DECR2, PTPN12, MRPL55, POLM, FAM228B, CARD19, DNAH8, ZKSCAN3, CAND2, SLC25A19, OGFOD2, ZDHHC3, RFNG, IFRD2, ZNF133, MBD1, EMID1, EIF2B5, NSMCE2, KIF7, COP1, SCARB1, ULK4, SGSH, SIGIRR, FAM86B2, ACBD4, TMEM14C, ADAMTSL5, GGA1, ATP8B3, GNB1L, SHOX2, ABCD4, PRAME, SNX25, BANP, GYPE, GK, ZCCHC17, RACGAP1, OMA1, URI1, CUL4B, MYB, NDUFC1, UBE3B, CCM2, TESMIN, NT5C3A, MUTYH, LSM2, KLHL13, DMAC2, ALKBH3, CALU, INO80E, FTSJ1, POU6F1, ZNF195, PLEKHA4, IST1, TMEM218, PPP2R5A, DISP1, FAAP24, ZNF688, EPN2, HNRNPC, TSC1, FDPS, LRRC8B, SPOPL, SON, DNM1, TSPOAP1, DNAJC25, CNOT2, PSME2, RETREG3, PLSCR3, INTS6L, RTRAF, RPL18A, CCDC78, BIN1, TRA2A, ALKBH4, ALG10, COX20, RAD9B, CRTC2, RABEPK, SNUPN, LTBP4, SLC25A26, KAT2A, COASY, NPIPA1, POT1, PUM2, POLL, CDK16, ZNF333, PTH2R, ZNF618, NMT1, MTCL1, SMC4, TMCO6, WIZ, TMBIM1, HIF1A, TCERG1, INF2, PSME1, DENND10, RGS12, CFAP70, PIGU, SPIN3, C6orf163, SAXO2, IQCK, NSMCE1, UPRT, ACBD5, RELCH, NUBP2, NUCKS1, TBCE, ICE2, HSD17B6, UBXN2B, ZEB1, MTMR3, METTL6, MARK3, MDH1, RPS15, CCDC88B, EXO5, AK2, WASHC2A, MPDZ, PIGB, TYMP, HECTD4, GSTM4, IZUMO4, FGFR1, MTMR2, PTPRR, PACRGL, GEN1, NCOR1, CHTF18, PC, RNF34, MRPS2, ZNF140, ELF2, MS4A3, ESPN, ZSWIM8, HELZ, DDX3X, DNAJC8, SLC25A12, GSN, SPCS2, PAFAH2, ARHGEF39, TTC23, SLCO2B1, ZMYM1, CFAP119, TTC39A, ATP6V0A1, ITGA2B, TFPI, RAB8B, PRRG1, TVP23A, GAPVD1, TIMM23B, BTN3A1, UAP1, DLST, MYCBP, TP73, SLC60A2, OGFOD3, TMEM70, SERGEF, TRIM39, STX16, TSPAN5, EFHC1, ITSN1, SLC25A17, THAP9, ZGRF1, POLE2, OSBPL8, ADAM15, CYBC1, IMMP1L, SH3YL1, SMNDC1, EIF4H, SPNS1, NRF1, ECT2, PITPNA, SFXN3, INTS11, STRA6, TASP1, PTGR2, GRHPR, SLC37A3, CA14, ZNF320, EDRF1, METTL3, RSL1D1, UXS1, ATP2C1, LMF2, NAA80, FMR1NB, KLHL27, ARHGAP28, ZNF517, STAT6, PDPK1, NAV1, PPHLN1, SIVA1, RCSD1, FYB1, TBX19, SERPINB1, NAXE, STAB1, MPHOSPH9, RICTOR, TBC1D25, DESI2, DERL2, CREBZF, ZNF254, BUD23, PRXL2B, BCL2L12, PELI3, ZDHHC16, TCOF1, MANBA, TCF12, ZNF521, DDX50, NECAB3, RHBDD1, ZNF780B, GUK1, C1orf52, APBB3, LETMD1, JUP, SLC35D2, FAHD2B, RBM23, ST6GAL1, WASHC4, GBGT1, EZH2, POLK, TEKT2, HM13, NR1H3, TMEM116, TRIM66, ANKS6, YTHDC2, CCDC138, NT5C2, AKR1A1, SIGLEC6, BRF1, ERCC8, MSH5, SLTM, MECP2, ATP5MG, PPP1R3E, UBE2D3, CCPG1, MELK, MLF2, LZTR1, SIK3, ANKS3

Column: jci-134-175619-s093.xlsx-S_Fig_6b-Gene
Genes (12): TMEM126A, NDUFS8, NDUFB5, DMAC2, NDUFS7, NDUFB1, TMEM70, NDUFB2, NDUFS4, NDUFC1, FOXRED1, NDUFA3
